Paper: PMC11238800
Gene lists read by software from the paper's tables and supplementary files (Rummagene). Names were converted to human gene symbols, whatever the organism studied; row order is not kept.

Column: WJCC-12-4859.nxml-Table_1-Gene_mutation
Genes (5): FLCN NF1 PRKAR1A PTCH1 PTEN
